Source: Rummagene, which extracts columns of genes from supplementary tables. Genes are given as human symbols even where the study used another organism, and not in the table's order.

Genes (135): DUSP5, NIPA1, MT1G, MT1F, CRYAB, PIM1, DNAJB1, CNKSR3, DDI2, JMY, DUSP1, DUSP16, DNAJB2, HEY1, DMRTA1, PIP4K2A, H2AC6, ATF3, SLC39A14, ZBTB2, HYOU1, FBXO34, RORA, IL13RA2, ADM2, PDIA4, SFN, SERPINB2, DDIT4, NANS, ANO1, TICAM2, GADD45B, ZNF365, IL11, ASNS, CLK1, NUCB2, GPRC5A, MYCT1, HSPA5, NDRG1, GEM, PHF13, EIF2AK3, DNAJB9, SLC30A1, RNF19B, DKK1, MAP2, ERRFI1, CLCF1, GFPT2, PLAT, HK2, PSAT1, RBM33, RND3, CXCL8, ARID5A, GADD45A, RUNDC3B, BAMBI, NENF, ABL2, CRTAC1, LPCAT1, EPB41L4A, ITGB8, HSPA1A, XBP1, SENP5, LMCD1, MT1X, UBFD1, TICAM1, CSNK1E, KLHL21, GSDMB, CASZ1, MTHFD2, KLHL15, PLA2G4C, NR2C2, OGT, KLF6, CDYL2, RNASE4, PHLDA1, STX11, ELL2, ARIH1, RSRC2, VIP, STX1A, TMEM158, TSC22D3, RYBP, CEMIP, HBEGF, CSRNP1, XPC, ANXA3, ST3GAL1, KCNK1, RNF115, HSPA1B, S100P, CBS, TMEM170A, CDK2AP2, KANK1, ALPL, SIAH2, DUSP8, KLF4, SHMT2, LRATD2, MT1M, NFIL3, CDR2, THBD, HSPA6, AKAP17A, PHGDH, ZFP36, ARL5B, POFUT2, IRS2, FEM1B, CDRT4, JUN, MT1E, EIF4A2, HMGB2
Column: jcp0226-2841-SD1.doc-0-ILMN_GENE
Caption: laminar shear stress—15 dynes/cm2 (LSS15), or 75 dynes/cm2 (LSS75) for 24 h. See Supplementary **Figure III**

Genes (138): RNASE1, ARHGDIB, RIN2, FRMD4A, SHISA2, ST3GAL5, DUSP6, EPM2AIP1, PUS7, LYN, F2RL2, PIGW, LYSMD2, PAFAH1B1, CBX2, ALDH7A1, CDC42EP3, ASF1A, GIMAP4, ATP6V0E2, RPUSD2, EIF5A2, GMFB, PTX3, TUT1, UBLCP1, COX20, ALDH3A1, TK1, PRMT6, RENBP, STMN1, MEF2C, DERA, NUDT14, TSPAN6, IGFBP4, RPP25, GIMAP8, ADAMTS4, DLGAP5, NOX4, LPAR6, VGLL4, HOXA5, TPM2, CAVIN3, DOLK, CTHRC1, KCTD12, APEX1, APOL3, FAM107A, ETFB, NABP1, EDN1, GALK1, BCL6B, NMRAL1, TMEM14B, CGNL1, MAT2A, RHOBTB3, ZSCAN31, DPYSL3, LIPG, HECW2, TFPI2, FZD4, TUBA1A, IL6, RFX5, GRPEL2, EGFL7, TIPE1, F2RL1, MYEOV, TEAD2, CYP1A1, PSMB10, ANGPTL4, SYBU, SMARCE1, TGM2, MAFB, CLEC14A, MFNG, SLC27A3, THBS1, KLHL3, CCN2, LCMT2, DUSP23, TRAPPC2L, GIMAP7, HOXB8, LXN, TMEM177, PIK3R1, RGS4, CEP55, TSPAN8, RANBP6, LDB2, C1QTNF5, FAM43A, MYH10, KDR, NDRG4, SPIN4, PEX11B, PSMG1, DBNL, SH2D3C, CYYR1, TRIM22, ACP5, ALDH1A1, FABP5, EIF4H, ISG15, PURB, ABCG2, LPXN, ACAA2, DIXDC1, GPX1, ZNF792, TOMM34, GIMAP1, TSEN2, ATIC, KIF20A, TP53INP1, TMEM37, PPP1R16B, NME1, LFNG
Column: jcp0226-2841-SD1.doc-1-ILMN_GENE
Caption: laminar shear stress—15 dynes/cm2 (LSS15), or 75 dynes/cm2 (LSS75) for 24 h. See Supplementary **Figure III**

Genes (14): DUSP5, RNF115, KLF2, DUSP1, DUSP8, VIP, ATF4, KLF6, KLF4, S100P, ITGB8, ASNS, ATF3, DUSP16
Column: jcp0226-2841-SD1.doc-2-Monophasic_increase
Caption: laminar shear stress—15 dynes/cm2 (LSS15), or 75 dynes/cm2 (LSS75) for 24 h. See Supplementary **Figure III**

Genes (10): GIMAP7, GPX1, STAT1, DUSP23, GIMAP4, NOX4, MT1E, GIMAP1, EDN1, GIMAP8
Column: jcp0226-2841-SD1.doc-2-Monophasic_decrease
Caption: laminar shear stress—15 dynes/cm2 (LSS15), or 75 dynes/cm2 (LSS75) for 24 h. See Supplementary **Figure III**

Genes (12): MT2A, MT1F, MT-CO2, MT1A, SMAD7, NOX5, CXCL8, MT-CO1, PLAT, PLAUR, NCF1, CTSL
Column: jcp0226-2841-SD1.doc-2-OSS_different_from_LSS15_and_LSS75
Caption: laminar shear stress—15 dynes/cm2 (LSS15), or 75 dynes/cm2 (LSS75) for 24 h. See Supplementary **Figure III**

Genes (5): ATF2, NOS3, CYBB, SLC30A1, XBP1
Column: jcp0226-2841-SD1.doc-2-Other
Caption: laminar shear stress—15 dynes/cm2 (LSS15), or 75 dynes/cm2 (LSS75) for 24 h. See Supplementary **Figure III**

Genes (40): GLI1, MEIS1, ESRRA, SMAD3, TCF4, MYC, GATA3, ZNF219, IRF1, E4F1, CEBPA, MYCN, SP3, PITX2, FOXO1, ZNF143, NFE2, HES1, ETS1, RFX1, HIF1A, ATF1, TCF3, ZNF384, SOX9, ZEB1, REPIN1, FOXO4, RBPJ, VSX2, EGR1, ATF3, TNFRSF25, XBP1, POU1F1, FOXQ1, ATF4, SOX5, BACH1, FOXP3
Column: jcp0226-2841-SD1.doc-3-name
Caption: laminar shear stress—15 dynes/cm2 (LSS15), or 75 dynes/cm2 (LSS75) for 24 h. See Supplementary **Figure III**

Genes (20): POU1F1, GLI1, ATF3, NFE2, RBPJ, ZNF384, ATF1, HIF1A, RFX1, MYC, ESRRA, SP3, ZNF219, MYCN, TNFRSF25, FOXP3, ATF4, PITX2, HES1, REPIN1
Column: jcp0226-2841-SD1.doc-4-ATF
Caption: laminar shear stress—15 dynes/cm2 (LSS15), or 75 dynes/cm2 (LSS75) for 24 h. See Supplementary **Figure III**

Genes (18): SOX9, ZNF143, E4F1, TCF3, CEBPA, BACH1, EGR1, SMAD3, SOX5, XBP1, IRF1, VSX2, GATA3, ZEB1, MEIS1, TCF4, FOXO4, FOXQ1
Column: jcp0226-2841-SD1.doc-4-FOXO1
Caption: laminar shear stress—15 dynes/cm2 (LSS15), or 75 dynes/cm2 (LSS75) for 24 h. See Supplementary **Figure III**

Genes (52): FGF16, DUSP6, ATF2, PLAT, HSPA1A, ASNS, HSPA1B, NOX4, XBP1, PLAUR, DUSP16, GPX1, DUSP5, THBD, NOX1, CXCL8, S100P, ARHGDIB, DUSP8, KLF6, HSPA6, GIMAP8, VIP, GIMAP7, MT1A, NOX5, SLC30A1, GIMAP4, DUSP1, DUSP23, NCF1, MT1F, HSPA5, PRXL2A, MT1X, MT1G, SMAD7, SNRK, GIMAP1, MT1M, MT2A, CYBB, ATF4, THBS1, EDN1, NOS3, MT1E, KLF4, KLF2, IL6, CCN2, ITGB8
Column: jcp0226-2841-SD1.doc-6-Gene_Target
Caption: laminar shear stress—15 dynes/cm2 (LSS15), or 75 dynes/cm2 (LSS75) for 24 h. See Supplementary **Figure III**

Paper: PMC3412226
